Paper: PMC9532804
Gene lists read by software from the paper's tables and supplementary files (Rummagene). Names were converted to human gene symbols, whatever the organism studied; row order is not kept.

Column: 41598_2022_Article_16653.nxml--Constructs_variables
Caption: C1 and C6, C1 and C7, C1 and C8, C1 and C9, C1 and C**10**  Correlation among practice-related various constructs and other variablesC1C2C3C4C5C6C7C8C9C10QualificationExperience (in years)Site of workWorking hours per weekAge (in years)
Genes (8): C12orf57, C2, C3, C4A, C5, C6, C7, C9
